Paper: PMC7406785 (part 2 of 2)
Source: Rummagene, which extracts columns of genes from supplementary tables. Genes are given as human symbols even where the study used another organism, and not in the table's order.

Column: Table_3.xlsx-Feuil1-Unnamed_30
Caption: DEGs in each cluster compared to all others. All DEGs are reported in the **Supplementary Table 3**  Click here for additional data file
Genes (352): ABITRAM, ABTB1, ACOT7, ACSF2, ACSL4, ADAM8, ADIPOR2, AGR2, AHNAK, AIF1L, ALCAM, ALOX5, AMDHD1, ANXA1, ANXA2, ANXA4, ANXA5, AP2A2, APOC1, APOE, ARG2, ARRDC4, ATOX1, ATP5MC1, ATP6AP1, ATP6V0B, ATP6V0C, ATP6V1A, ATP6V1F, B3GNT7, BATF3, BCAR1, BCL2L11, BEX4, BHLHE40, BLVRB, BPI, C5orf24, C7orf57, CALML4, CALML6, CAMK1, CAPG, CASP3, CAST, CCDC88A, CCL5, CCNG2, CD163, CD2, CD36, CD3E, CD3G, CD52, CD63, CD7, CD74, CD86, CDC50A, CDC7, CFP, CHCT1, CHRNE, CLCA1, CLCC1, CLU, CMA1, COXFA4L3, CPNE3, CSF1, CSF2RB, CSF3R, CST3, CST6, CTNNAL1, CTNNB1, CTSA, CTSB, CTSD, CTSS, CTSW, CX3CR1, CXCL16, CXCL8, CYBA, CYCS, DAB2, DAPK1, DDIT3, DDX10, DMAC2, DNAJB13, DNASE2, DPYSL2, DRAM2, DST, DTHD1, DUSP1, DUSP4, DYNLL1, EEPD1, EFNB1, EGR1, EHD4, EMB, ENPP2, EPRS1, ETS1, FADS1, FBXO6, FCER1G, FGD2, FHL3, FILIP1L, FKBP3, FNIP2, FOLR2, FOS, FTH1, FUOM, FUS, FXYD6, G0S2, GADD45A, GALK1, GATA3, GGH, GLRX, GNGT2, GOLGB1, GPAT3, GPATCH1, GPNMB, GPX1, GPX2, GRAMD2B, GRN, GSN, GTPBP4, GZMB, GZMK, H2AC20, HAVCR1, HDHD2, HM13, HMGB2, HMGCR, HMGN3, HMOX1, HSD17B12, HSP90B1, HSPA5, HSPB1, HSPH1, HVCN1, HYAL1, ICAM1, IDNK, IFI30, IFI44L, IL13RA1, IL15, IL18, IL18BP, IL1A, IL1RN, IL22RA2, IL6ST, IMPDH2, INHBA, ISG15, ISG20, ITGB7, ITM2C, JAML, JCHAIN, JPT1, KLF11, KLRG1, KRT19, LACTB2, LAPTM4A, LCK, LDHB, LDLR, LGALS1, LGALS3, LIPA, LMAN2, LMNA, LMNB1, LSP1, LTB, LTF, MACROH2A1, MAFF, MAMDC2, MAN1A1, MANBA, MANF, MAPK13, MAPKAPK2, MARCO, MAST2, MBOAT7, MGST1, MNDA, MT1X, MTFR2, MTIF2, MUC5B, MXD1, MYBPC2, NAGA, NAMPT, NAXE, NCR3, NENF, NFE2, NFKBIA, NINJ1, NUCKS1, OAS2, OAZ3, OCIAD2, OSM, PADI2, PADI4, PDE4B, PDIA4, PDLIM1, PDPN, PEMT, PEPD, PERP, PFKFB2, PHACTR1, PIP, PLA2G10, PLA2G7, PLAC8, PLD3, PLIN2, PMEPA1, PNPLA2, POLA2, PPIB, PPM1H, PPP1R15A, PRDM1, PRDX1, PRDX6, PRSS57, PRXL2B, PSCA, PSMD14, PSME2, PTH2, RABAC1, RANBP1, RASGEF1B, RBP4, RDH16, RGS10, RGS2, RNASEH2B, RNF25, RNPEP, RRBP1, RSAD2, RTN3, S100A12, S100A16, S100A4, S100A6, S100P, SAMSN1, SAT2, SCEL, SCPEP1, SDC2, SDC4, SEC11C, SEC61A1, SEC61B, SELENOS, SEMA7A, SERPINB1, SERPINE2, SFTPC, SGK1, SGPL1, SHFL, SHTN1, SKAP1, SLC20A1, SLC25A5, SLC35B1, SLC37A2, SLC39A10, SLC9A9, SLPI, SMPDL3A, SNTN, SPCS3, SPINT1, SPINT2, SQLE, SRI, SRM, STK38L, STOM, SUZ12, TBC1D2, TCF4, TCF7L2, TCIRG1, TFF1, TFF3, TFRC, TGFBI, THY1, TKT, TLE3, TLR2, TMEM106C, TMEM71, TMF1, TMSB10, TMT1A, TNFAIP3, TNIP3, TPP2, TRAPPC1, TREM1, TSG101, TSPAN8, TUBA1B, UBB, UBC, UCP2, UNC119, UNC93B1, VIM, WASL, WFDC2, WNT10B, XAF1, ZCWPW1, ZEB2, ZFAND5, ZNF683

Column: Table_3.xlsx-Feuil1-Unnamed_35
Caption: DEGs in each cluster compared to all others. All DEGs are reported in the **Supplementary Table 3**  Click here for additional data file
Genes (336): A2M, ABCA9, ABHD14A, ABHD3, ABI3, ABTB1, ACAT2, ACP5, ACTG1, ADAM19, ADAM9, ADGRF5, ADIPOR2, ADORA3, AIF1, AK8, ALAS1, ALOX5AP, AMDHD1, ANKRD49, ANPEP, AOAH, AP2A2, APOC1, APOE, ARRDC1, ARRDC4, ATP1B1, ATP6V0B, BACH1, BASP1, BATF3, BCAS4, BCL11A, BEX4, BHLHE40, BIRC3, BLVRB, BTLA, C1QB, C1QC, C5AR1, C5orf24, CAMK1, CAST, CBFA2T3, CCDC146, CCDC88A, CCL4, CCND1, CCND2, CD1E, CD3D, CD3E, CD3G, CD40, CD7, CD74, CD80, CD83, CD86, CD9, CD96, CDC123, CDKN1A, CHCT1, CHRNE, CLIC2, CLPTM1, CLU, CMA1, COXFA4L3, CPNE3, CREM, CSF2RA, CSF2RB, CSF3R, CSRP1, CST3, CST6, CTSW, CX3CR1, CXCL10, CYCS, DAB2, DDOST, DDX60, DGAT2, DHDH, DHPS, DHRS7, DNAJB13, DNASE2, DPYSL2, DRAM2, EBPL, ECRG4, EFNB1, EMB, ENPP2, ETS1, EZR, FBP1, FDFT1, FDPS, FES, FGF1, FHL3, FKBP11, FLT3, FN1, FSTL1, FTL, FUCA1, FXYD3, GABARAPL2, GALK1, GATA3, GCSAM, GIMAP4, GNGT2, GP9, GPNMB, GPR155, GPR65, GPX1, GRAMD2B, GSN, GSTM3, GUSB, GZMB, GZMK, H2AC20, HADH, HAVCR1, HEBP2, HERC6, HERPUD1, HMGN3, HPSE, ICAM1, IDH2, IFI30, IFI44, IFI44L, IFIT2, IL10, IL18, IL1A, IL22RA2, IL2RB, IMPDH2, INSIG1, IRF4, ISG15, JAML, JCHAIN, JPT1, KIT, KMO, KRT19, LACTB2, LAG3, LCK, LCP1, LDLR, LENG1, LGALS9, LGALSL, LMNA, LMO4, LMTK2, LPAR3, LPAR6, LPCAT1, LPGAT1, LRIF1, LRRC46, LSP1, LSR, LTA4H, MACROH2A1, MAP2, MAPK13, MAPT, MARCO, MAST2, MBOAT7, MCUB, MEF2C, MGLL, MLH1, MMP12, MNDA, MVP, MX1, MX2, MYCBP, MYL12B, MYL9, MYLIP, NAGA, NAPSA, NIBAN1, NINJ1, NPC2, NR4A1, NRP2, NUCB2, NUPR1, OAS2, OAZ3, OCIAD2, PADI2, PAK1, PARP9, PDCD1LG2, PDLIM4, PFKFB2, PHF10, PIP, PKIB, PLA2G10, PLB1, PLBD1, PLD4, PLEK2, PLIN2, POLA2, PPARG, PPM1J, PRDX6, PRKX, PRXL2B, PSCA, PSME2, PTBP1, PTGS1, PTH2, RALA, RAN, RASGEF1B, RBM47, RBP4, REEP3, RETN, RGS1, RGS10, RGS18, RIPPLY1, RND3, RPN2, RRAGD, RRBP1, RUNX3, RXFP1, S100A12, S100A4, S100A6, S100P, SAMSN1, SBK2, SCGB1A1, SCPEP1, SDC2, SDC4, SEC61B, SELPLG, SEMA7A, SERPINA1, SERPINB1, SERPINB6, SFTPC, SGK1, SH3BP1, SH3GL1, SHTN1, SKAP1, SLAMF7, SLAMF9, SLC25A26, SLC25A4, SLC25A5, SLC30A1, SLC37A2, SLC39A10, SMPDL3A, SNTB1, SNX10, SNX8, SPA17, SPI1, SPINT2, STING1, STMN1, SULT1A1, SYNE2, TARS2, TCF4, TDG, TFDP2, TFF2, TGIF2, THY1, TIAM1, TIMP1, TJP2, TLR2, TM6SF1, TMC4, TMEM139, TMEM236, TMSB10, TNFRSF18, TNFSF13, TPM4, TPPP, TRAT1, TREM1, TRIB1, TSPAN13, TUBA1B, TUBB2A, UCP2, UGCG, UNC119, VTA1, WFDC2, WNT10B, XAF1, YIF1B, YWHAH, ZAP70, ZEB2, ZNF385A, ZYX

Column: Table_3.xlsx-Feuil1-Unnamed_40
Caption: DEGs in each cluster compared to all others. All DEGs are reported in the **Supplementary Table 3**  Click here for additional data file
Genes (141): ADAM28, AIF1, AIF1L, ALCAM, ALOX5AP, ANXA2, AP1S2, APOC1, APP, ATP6V0B, BCAP31, CALU, CAPG, CAT, CCL2, CD1E, CD3G, CD52, CD63, CD82, CD86, CES1, CFD, CHRNE, CLCA1, CLEC2D, COXFA4L3, CREG1, CSF2RB, CSF3R, CST3, CST6, CSTB, CTSC, CTSH, CTSS, CTSW, CXCL14, CYBA, CYCS, DNMT1, DPYSL2, DUSP6, DYNLL1, EHD4, EIF4A1, EMP3, ENPP2, FBLN2, FCER1G, FDFT1, FKBP11, FN1, FOS, FXYD1, GGH, GLRX, GNAS, GNGT2, GPR171, GPX1, GRAMD2B, GSTP1, GUSB, GZMB, HPF1, HSPB1, HYAL1, IFI30, IL1RN, IL2RB, IRF8, JARID2, LDHB, LGALS1, LMNA, LRPAP1, LY96, LYZ, M6PR, MACROH2A1, MAPK13, MATK, MCUB, MEF2C, MT1X, MYL12B, NFE2, NIBAN1, NPC2, OAZ3, OCIAD2, P2RX4, P2RX7, PCK2, PIP, PLAC8, PLBD1, PMEPA1, PRSS57, PSCA, PTH2, RBP4, RGS18, RNPEP, S100A12, SEPTIN11, SERPINA1, SERPINB1, SLC25A5, SLC46A3, SMC4, SMPDL3A, SNX10, SPI1, SPP1, STING1, STOM, SULT1A1, SYNE2, TBXAS1, TCIRG1, TFRC, TGFBI, TIAM1, TIMP1, TKT, TLR7, TMSB10, TNFAIP3, TNFSF13B, TREM1, TREM2, TSPAN13, TUBB2A, TYROBP, VCAN, VIM, VTA1, ZAP70, ZNF385A

Column: Table_3.xlsx-Feuil1-Unnamed_45
Caption: DEGs in each cluster compared to all others. All DEGs are reported in the **Supplementary Table 3**  Click here for additional data file
Genes (198): A2M, ABTB1, ACP5, AGR2, ANLN, ANP32B, ANXA2, AP2S1, ASPM, ATAD2, ATAD5, ATP5MC1, AURKA, AURKB, BARD1, BIRC5, BPIFB1, BRCA2, BUB1, C7orf57, CALU, CBX5, CCDC88A, CCNA2, CCNB2, CCT5, CCT6A, CD3E, CD86, CDC20, CDC6, CDCA3, CDCA8, CDK1, CDKN2C, CDKN3, CENPE, CENPN, CENPU, CENPW, CHAF1A, CIAO2A, CKAP2, CKS2, CLCA1, CLSPN, CMA1, COMTD1, COPRS, CXCL14, CYB5A, CYBA, CYCS, DBF4, DCK, DEPDC1, DEPDC1B, DHRS7, DIAPH3, DLGAP5, DNMT1, DUT, DYNLL1, E2F8, ECE2, ECT2, EEA1, EMC8, ENPP2, ESCO2, EZH2, FABP3, FAM3D, FANCD2, FBXO5, FDPS, FXYD3, GINS4, GMNN, GPX1, GTSE1, H1-2, HADH, HJURP, HMGA1, HMGB2, HMGN2, HPF1, HSD17B12, HSP90B1, IL18BP, IMPDH2, IQGAP3, JPT1, KIF11, KIF15, KIF18B, KIF20B, KIF22, KIF23, KIF2C, KIFC1, KMO, KNL1, LCK, LGALS9, LIG1, LMNA, LMNB1, MACROH2A1, MAD2L2, MCM4, MCM5, MCM6, MGST3, MIS18BP1, MMD, MND1, MTFR2, MTX2, MUC5B, MYBL1, NAXE, NCAPD3, NCAPG, NCAPG2, NCAPH, NDC80, NEK2, NSD2, NUCB2, NUCKS1, NUF2, NUPR1, NUSAP1, PCMT1, PERP, PFKFB2, PKIB, POC1A, POLR2D, PRDX4, PSCA, PSIP1, PSMA5, PSMB5, PSMD14, RACGAP1, RAN, RANBP1, RBP4, RCC1, RFC1, RFC4, RIPPLY1, RNASEH2B, RPA3, RRM1, S100A12, S100A16, SGK1, SGO1, SGO2, SHCBP1, SLC20A1, SLC25A5, SMC2, SMC4, SNX3, SPC24, SPC25, SPCS3, SQLE, SRM, STMN1, SULT1A1, SUZ12, TAPBPL, TCEA3, TK1, TMED5, TMPO, TNFRSF25, TOP2A, TPX2, TRAPPC1, TRAPPC6A, TROAP, TUBA1B, TUBA1C, TUBA4A, TUBB4B, TYMS, UBE2C, UBE2S, UBE2T, UHRF1, WDHD1

Column: Table_3.xlsx-Feuil1-Unnamed_50
Caption: DEGs in each cluster compared to all others. All DEGs are reported in the **Supplementary Table 3**  Click here for additional data file
Genes (234): A2M, ABHD14A, ACSL4, ACTN1, ADGRG6, ADIPOR2, AIF1, AIF1L, AK8, ALAS1, ALCAM, ANKRD49, ANXA1, ANXA2, ANXA5, AOAH, AP2A2, APOE, ARFGAP3, ARL6IP6, ARRDC4, ATF3, ATOSA, ATOX1, ATP6V0D1, ATP6V1A, ATP6V1B2, ATP6V1F, BACH1, BAZ2B, BCL11A, BHLHE40, BLVRB, BPI, BPIFB1, BTLA, C1QA, C5AR1, CA13, CALML4, CAST, CCL4, CD163, CD19, CD36, CD38, CD63, CD68, CD69, CD83, CD9, CDC20, CDC50A, CFD, CFP, CHAC1, CLEC2D, COXFA4L3, CPNE3, CREM, CSF2RA, CSRP1, CST3, CSTB, CTNNAL1, CTNNB1, CTSA, CTSD, CTSH, CTSS, CYSTM1, DAPK1, DDX60, DHDH, DHRS7, DNAJB9, DPCD, DPYSL2, DRAM2, EAF2, EMB, ENO2, FADS1, FCER1G, FCRLA, FOLR2, FSTL1, FTH1, FTL, FUCA1, GPR171, GPX1, GRAP2, GRN, GSN, GUSB, HADH, HERPUD1, HMGA1, HMGB3, HMGN2, HPSE, HSPB1, HYAL1, IDH2, IFI30, IL10, IL15, IL18BP, IL2RB, IMPDH2, IRS2, JCHAIN, KIF20B, KIT, KLRG1, KRT19, KTN1, KYNU, LACTB2, LCK, LDLR, LGALS1, LGALS3, LGALS9, LGALSL, LRMDA, LRPAP1, LTA4H, LTB, M6PR, MACROH2A1, MAN1A1, MARCO, MCM4, MCUB, MED19, MGST1, MGST3, MMD, MT2A, MUC5B, MYBPC2, NAMPT, NFKB2, NFKBIA, NINJ1, NPC2, NPL, NQO2, OAS2, P4HA1, PDK4, PDLIM1, PDXK, PEPD, PERP, PHF10, PLA2G7, PLD3, PLD4, POLA2, POR, POU2AF1, PPP1R15A, PRDX4, PSCA, PSTPIP2, PTGR1, PTH2, RAB20, RARRES2, RASGRP3, RBM47, RBP4, RGS10, RIPPLY1, RND3, RORA, RRAGD, RUNX2, S100A4, S100A6, S100P, SAMSN1, SAT1, SAT2, SBK2, SCGB1A1, SCPEP1, SEC11C, SERPINA1, SERPINB10, SERPINB8, SHTN1, SLC30A1, SLC37A2, SLC46A3, SMPDL3A, SPATS2L, SPCS3, SPI1, SPNS1, SRI, SRM, SSU72, STMN1, STOM, TBXAS1, TCF4, TENT5A, TFF2, TFF3, TGFBI, TGIF2, THY1, TMEM109, TNFRSF6B, TNFSF13, TNFSF13B, TSPAN13, TSPAN8, TTC38, TUBA1B, TUBB4B, TXNDC5, TYROBP, UVRAG, VTA1, WASL, ZEB2, ZFAND2A, ZNF296, ZYX

Column: Table_3.xlsx-Feuil1-Unnamed_55
Caption: DEGs in each cluster compared to all others. All DEGs are reported in the **Supplementary Table 3**  Click here for additional data file
Genes (324): A2M, ABCG2, ABHD14A, ABHD3, ACER3, ACOT7, ACOT9, ACSF2, ADAM19, ADGRF5, ADIPOR2, AGER, AGR2, AIF1, AIF1L, AK9, AKR1A1, ALCAM, ALOX5, ANGPTL4, ANKRD49, ANKRD50, ANXA1, ANXA2, AP2A2, ARFGAP3, ARL6IP6, ARRDC4, ATOX1, ATP6AP1, ATP6AP2, ATP6V0B, ATP6V1F, AURKB, BATF3, BCAS4, BCL7A, BLVRB, BPI, C18orf54, C1QB, C7orf57, CA13, CASP4, CASP7, CAT, CCL5, CCRL2, CD274, CD36, CD3G, CD52, CD63, CD68, CD69, CD82, CD86, CD9, CD96, CDCA7L, CDKN2C, CEP128, CFAP53, CFD, CFP, CLDND1, CLN5, CLN6, CLU, CMA1, CSF2RB, CSF3R, CSRP1, CST3, CST6, CTSA, CTSB, CTSC, CTSH, CYBA, CYBB, CYSLTR2, DAB2, DBF4, DHRS7, DNAJB1, DOCK9, DRG2, DST, DSTN, DUSP10, DUSP5, DUSP6, DYNLL1, DYNLRB2, EEA1, EGFL7, EHD4, EIF4A1, ENO2, ENPP2, ETS2, EZR, FADS1, FAM3D, FBXO6, FCER1G, FCRL2, FDFT1, FGD2, FGF1, FKBP11, FTH1, FUCA1, FUOM, FXR1, FXYD1, FXYD3, GABARAPL2, GALNT3, GATA3, GGH, GLRX, GM2A, GNGT2, GPD1, GPNMB, GPR171, GPX1, GPX2, GRAP2, GRN, GSAP, GTPBP4, GUSB, HDHD2, HDLBP, HSD17B12, HSP90AA1, ICAM1, IFI30, IL1RN, IRF4, ITK, JARID2, JPT1, KIT, KLF11, KRT19, KTN1, LAMP2, LCK, LCP1, LDLR, LENG1, LGALS1, LIPA, LMAN2, LMO4, LSP1, LTC4S, LXN, LYZ, MACROH2A1, MAMDC2, MAN1A1, MAPK13, MAPKAPK2, MARCO, MAST2, MCM7, MED23, MGST1, MGST3, MIS18BP1, MMD, MT2A, MTIF2, MUC5B, MX1, MYL12B, MYLIP, NANS, NCF4, NDRG1, NENF, NFE2L2, NPC2, NPL, NQO2, NR1H3, NUDT14, OCIAD2, P4HA1, PCBD2, PDCD1LG2, PDE4A, PDK4, PDLIM1, PDPN, PDXK, PEMT, PIP, PLA2G10, PLA2G7, PLAC8, PLD3, PLD4, PLOD3, PMEPA1, PMP22, POC1A, POR, PRDX2, PRDX4, PSIP1, PSMC2, PSMD1, PSME2, PTBP1, PTGR1, PTGS1, PTH2, RAB20, RALA, RANBP1, RBM47, RCAN1, RDH16, RETN, RFTN1, RGS1, RGS2, RHOH, RNASEK, RNPEP, RORA, RPN2, RPS6KA4, RRAGC, RTN3, RWDD2B, S100A12, S100A6, S100P, SAT2, SEC11C, SEC61B, SEMA7A, SERPINB1, SERPINB10, SERPINB6, SFTPC, SGK1, SGPL1, SH3GL1, SLC16A11, SLC16A9, SLC20A1, SLC25A26, SLC25A5, SLC30A1, SLC7A7, SLCO4A1, SLMAP, SNRNP25, SNX16, SNX8, SPNS1, SPOPL, SPOUT1, SQLE, STING1, STMN1, STOM, STXBP6, SYNJ1, SYTL3, TAPBPL, TBC1D4, TBCC, TBXAS1, TDG, TESPA1, TFF1, TFRC, THUMPD3, TKT, TM6SF1, TMEM106C, TMEM109, TMEM86A, TMSB10, TNFAIP3, TNFRSF18, TNFRSF25, TPP2, TRAF3IP2, TRAT1, TREM1, TSPAN13, TSPO, TTC38, TUBB2A, TUBG1, TXNRD1, TYROBP, UBB, UBE2E3, UGCG, UNC93B1, UROD, VIM, VTA1, WFDC2, XAF1, YIF1B, ZAP70, ZDHHC7, ZEB2, ZFP36, ZNF683, ZNF790, ZNF827

Column: Table_3.xlsx-Feuil1-Unnamed_60
Caption: DEGs in each cluster compared to all others. All DEGs are reported in the **Supplementary Table 3**  Click here for additional data file
Genes (176): A2M, ABI3, ADGRF5, ADIPOR2, AHNAK, AIF1, AK8, AKR1A1, ALCAM, AOAH, AP1S2, AP2S1, APOE, ARG2, ARL6IP6, ATP5MC1, ATP6V1B2, BPI, C1QA, C5AR1, CALML4, CALU, CAP2, CAPG, CAPS, CAT, CCDC88A, CCL4, CCL5, CD2, CD36, CD38, CD3D, CD63, CD68, CD69, CD7, CD74, CD83, CD86, CD9, CES1, CLDN1, CLEC2D, CLU, COXFA4L3, CREG1, CSF2RB, CST3, CSTB, CTNNAL1, CTNNB1, CTSA, CTSC, CTSD, CTSS, CYBA, CYBB, DAB2, DAPK1, DHRS4, DHRS7, DRAM2, DYNLRB2, EIF4A1, EMP3, EPRS1, ETS1, FADS1, FBXO6, FCER1G, FKBP11, FOLR2, FSTL1, FTH1, FUCA1, GGH, GLRX, GNGT2, GPNMB, GPR171, GPX2, GSN, GSTM3, GTPBP4, GUSB, GZMK, HEXB, HPSE, HSD17B12, IFI30, IFI44L, IFIT2, IL10, IL1RN, IL2RB, IMPDH2, ITM2C, JCHAIN, JPT1, KLRG1, KRT19, LCP1, LGALS1, LGALS3, LIPA, LRMDA, LSP1, LYZ, M6PR, MAN1A1, MANBA, MARCO, MCUB, MGST1, MLF1, MMD, MNDA, MORN5, MUC20, NAGA, NIBAN1, OAZ3, PCMT1, PDK4, PDXK, PEPD, PLBD1, PLD3, PPIB, PRDX4, PSME2, PTH2, RABAC1, RASAL2, RBP4, RGS10, RGS18, RNASEK, ROPN1L, RRBP1, RTN3, S100A4, SAMSN1, SCD, SCGB1A1, SDF2L1, SEC11C, SEC61B, SERPINA1, SKAP1, SLC20A1, SLC30A1, SLC46A3, SNTN, SNX10, SPA17, SPI1, STOM, TCF7L2, TFF1, TGFBI, THY1, TIMP1, TKT, TMEM37, TMSB10, TNFSF13, TNFSF13B, TRAPPC6A, TRIM25, TSPAN8, TYROBP, VIM, VTA1, WNT10B

Column: Table_3.xlsx-Feuil1-Unnamed_65
Caption: DEGs in each cluster compared to all others. All DEGs are reported in the **Supplementary Table 3**  Click here for additional data file
Genes (168): ABI3, ABLIM1, ACAT2, AIF1, AMDHD1, APEX1, AQP3, ARHGAP24, ATP6V0B, BCAR1, BCAS4, BIRC3, BLVRB, BMF, BPI, BPIFB1, BRCA2, C1QA, CALD1, CALML4, CC2D1A, CCL4, CCNG2, CD274, CD36, CD7, CD80, CD83, CD9, CDC50A, CDKN1A, CDON, CFD, CLDN3, CLN6, CLPTM1, CLU, COXFA4L3, CREG1, CSRP1, CST3, CSTB, CTNNB1, CTSA, CTSW, CXCL10, CYBA, CYRIA, DBF4, DERA, DIDO1, DNAJA1, DNAJB13, DPYSL2, DST, DUSP10, DUSP5, EBI3, ENPP3, FDFT1, FGF9, FLT3, FSCN1, FSTL1, GADD45B, GATA3, GCSAM, GIMAP4, GLRX, GPAT3, GPX2, GRK3, GSTM3, H2AC20, HACD1, HADH, HMGA1, HMGN2, HPSE, IDO1, IFI30, IFNLR1, IL18, IL18BP, IL1RN, IL4I1, IPO13, IRF4, IRS2, ISG15, ISG20, LGALS3, LIMA1, LMNA, LRRK1, LSP1, MANEA, MARCO, MCM7, MGST3, MTMR4, MVP, NAMPT, NAPSA, NDRG1, NEDD4, NFE2L2, NFKB2, PAM, PCMT1, PCNT, PDIK1L, PDXK, PHF10, PLEKHA5, PPP1R15A, PRKX, PSMC2, PSME2, RALA, RBM4, RFTN1, RGS1, RGS10, RGS18, RND1, RPA3, RRAGD, S100A4, S100A6, S100P, SAMSN1, SAT1, SCEL, SCPEP1, SDC2, SELPLG, SERPINA1, SERPINB10, SERPINB6, SESN1, SFTPC, SLC37A2, SLC38A1, SLCO3A1, SLMAP, SMPDL3A, SNX10, SNX9, STING1, STN1, STOM, TBC1D4, TCF4, TCIRG1, TFF3, TIAM1, TKT, TMEM106C, TMEM176B, TMEM71, TMT1A, TTC38, TTC9C, UBC, UNC93B1, WBP1L, ZFAND5

Column: Table_6.XLSX-Feuil1-Unnamed_1
Caption: like, SPA17 (sperm autoantigenic protein 17) and WDR78 (WD repeat domain 78) for example (**Supplementary Table 6**)  Click here for additional data file
Genes (97): ACTN1, AGR2, AIF1, AK8, ANXA1, ATOX1, BASP1, CAP2, CC2D1A, CCDC146, CCDC181, CCDC78, CD3E, CDKN1A, CFAP53, CLCA1, COX7A1, CST6, CTTNBP2NL, CYCS, DNAI4, DNAJA4, DNAJB1, DNAJB13, DPCD, DSTN, DUSP1, DYNLRB2, EZR, FAM114A1, FUOM, GPX2, GSTM3, HERC6, HEY1, HPGD, HSD17B4, HSDL1, HSP90AA1, HSPB1, IDNK, ITGB5, KYNU, LAG3, LCP1, LDHB, LIMCH1, LRRC46, LTA4H, MBOAT7, MCCC1, MGLL, MLF1, MORN5, NBAS, NCF4, NPL, ODF2, OSCP1, PARP14, PIP, PLA2G10, PRIM2, PSCA, PSMC2, PUS7, RABAC1, ROPN1L, S100A2, S100A8, SAXO2, SCGB1A1, SEC14L4, SGO2, SH3YL1, SLC33A2, SLMAP, SNTN, SPA17, SPAG17, SPP1, SQLE, SQOR, SYTL1, TFF1, TFF3, TMEM109, TMSB10, TRAF3IP2, TRPV2, UBB, UBXN11, VIM, WDR54, WFDC2, ZNF385A, ZNF503

Column: fimmu-11-01707.nxml--Unnamed_1
Caption: in each cluster compared to all others. All DEGs are reported in the Supplementary **Table 3**  Selection of significant DEGs able to differentiate cell type in each cluster based on literatureMARCOMSR1HLA–DRB1CD163CD86MRC1CD68CD63CD1ECD83CCR7CD3ECD3DTFF3TFF1KRT19SELL (CD62L)ITGAMENSCAFG00000030087 (PCALF)TOP2AENSCAFG00000013255 (Ki−67)ENSCAFG00000030258 (BCR)FCRLACD19MS4A2KITFCER1G
Genes (22): CCR7, CD163, CD19, CD1E, CD3D, CD3E, CD63, CD68, CD83, CD86, FCER1G, FCRLA, ITGAM, KIT, KRT19, MARCO, MRC1, MS4A2, MSR1, TFF1, TFF3, TOP2A
